Paper: PMC13564249
Source: Rummagene, which extracts columns of genes from supplementary tables. Genes are given as human symbols even where the study used another organism, and not in the table's order.

Column: ACEL-25-e70711-s001.docx-1-Gene
Genes (5): PTCH1, PTCHD4, GAPDH, CCND1, IL6
